Paper: PMC13635405
Gene lists read by software from the paper's tables and supplementary files (Rummagene). Names were converted to human gene symbols, whatever the organism studied; row order is not kept.

Column: ACN3-9999-0-s003.docx-0-Antibody_name
Genes (11): GAD2, AK5, RGS8, CAMKV, TRIM46, SEZ6L2, CNTNAP2, DPYSL5, AQP4, AP3B2, GFAP
